Paper: PMC4255932
Gene lists read by software from the paper's tables and supplementary files (Rummagene). Names were converted to human gene symbols, whatever the organism studied; row order is not kept.

Column: 12864_2014_6710_MOESM4_ESM.xlsx-Sheet1-GENE
Caption: Of the 235 CpG sites associated with sex after Bonferroni correction in this study, **4**  Additional file 4: The 235 autosomal CpG sites associated with sex in the meta-analysis (n = 4,172, 39 studies), after Bonferroni Correction for multiple testing ( P <1.918e-06). All three of the probes with beta differences of >10% in the meta-analysis [cg15915418 in TLE1 (Δ beta = 31%); cg27063525 in C6orf69 (Δ beta = 17%) and cg11673803 in GLUD1 (Δ beta = 15%)] were non-specific, and feature highly in the top non-specific probes reported by Chen et al. All three of these 50-mer probes have 100% match identity to non-target sequences on the X chromosome. Of the 235 CpG sites which were significant after Bonferroni correction, 31 of the top 100 CpG probes by beta difference were cross reactive. (XLSX 43 KB)
Genes (191): ACTN2 ADRA1D ADRA2B ALX4 APOB APOC1 ASPHD1 ASTE1 ATG5 AURKA BAG1 BMS1 BNC1 BNIP2 BNIP3 CACYBP CAPS2 CASP2 CASP8 CAV1 CCDC125 CCDC177 CCP110 CDH6 CHRNB4 CKM CLK4 CRH CRIPTO CRISP2 CST6 DAAM2 DDB2 DDOST DDX43 DDX6 DECR1 DNAI1 DPH7 DPPA3 DPYS DTNBP1 EFCAB13 EIF2B3 EIF3L EIF4E EIF4EBP3 ELP6 EPAS1 ESYT3 EVA1C EVC2 FANCG FBLN1 FBXL5 FIGNL1 FOXD4L4 FYTTD1 GABBR2 GADD45GIP1 GALR1 GLUD1 GOLGA5 HHIP HM13 HNRNPF HSPA2 IGDCC4 IRAK4 ISOC2 ITPR2 KCNA1 KCNK10 KDF1 KLHL40 KPNA1 LACTB2 LDHAL6A LRP11 LRRC2 LRRC34 LRRC61 LYN LYRM2 MATN4 MBTPS1 MCHR1 MGMT MKRN1 MRGPRF MT1A MYF5 MYF6 NCAN NCAPH NCS1 NDUFS1 NLRP2 NOSIP NRXN1 NRXN2 NUP58 NUS1 OR1N1 OSCAR OSTM1 OXCT1 OXCT2 OXSR1 PARP12 PAX1 PEX10 PF4 PGM5 PIGZ PIWIL1 PIWIL2 PLOD2 PNPLA5 PODXL2 PON3 POU3F1 PPT2 PRKCZ PRSS16 PRSS22 PSMB2 PTPN20 QNG1 R3HDML RAD51C RBM5 RIPPLY3 RNF8 RPF2 RPRD1B RPS6KC1 RTEL1 RTF1 RWDD2B RYR2 SDHD SEC61G SEMA3B SERBP1 SLC15A4 SLC4A11 SLC5A8 SLC6A4 SLC9A2 SMPD3 SNRPD2 SPESP1 SRP68 SRRT STMN1 STRADA SUMF1 SURF6 SYCP1 SYNE2 SYT10 TACR1 TDRD5 TEX2 TLE1 TLX2 TMEM128 TNNI3 TOLLIP TOP1MT TRAM1 TRIM74 TRPC3 UCK1 UGDH UNC80 USP29 VAMP2 VPS28 WDR72 WIF1 ZFP37 ZMYND12 ZNF112 ZNF214 ZNF232 ZNF264 ZNF541 ZNF652 ZPBP2
